Paper: PMC11885990
Source: Rummagene, which extracts columns of genes from supplementary tables. Genes are given as human symbols even where the study used another organism, and not in the table's order.

Column: 100034.nxml-Table_1-Gene
Genes (8): MMP2 COL1A2 COL14A1 P4HA1 THY1 COL3A1 SERPINH1 IL10
